Source: Rummagene, which extracts columns of genes from supplementary tables. Genes are given as human symbols even where the study used another organism, and not in the table's order.

Genes (6): DCX SIRT2 SIRT3 SIRT4 SIRT5 SIRT6
Column: fimmu-15-1394925.nxml-Table_1-Cells

Paper: PMC11058839
